Paper: PMC10899210 (part 4 of 25)
Source: Rummagene, which extracts columns of genes from supplementary tables. Genes are given as human symbols even where the study used another organism, and not in the table's order.

Column: 41537_2024_439_MOESM2_ESM.xlsx-Supplementary_Data_File_S8-Unnamed_33
Genes (55): ABCA2, ADAM18, ANTXR1, ATP1A2, BCAS1, BOC, C1GALT1, CABP5, CARF, CHN1, CLPTM1L, CPLX2, CTHRC1, DKK3, DRC2, EPB41L4B, FOXK1, GCHFR, GNAS, GNB5, GNG13, GNG7, GPM6A, HLA-B, HSPA1L, HSPBP1, HTRA1, ING2, IPO11, MT1F, MTURN, NATD1, NDST1, NR2F2, NR3C1, OSMR, PCSK1N, PNRC1, PXDNL, RTN1, SELENOW, SHROOM4, SLC22A17, SORL1, SPATC1L, SPP1, SPR, SRGAP2C, SRSF2, TANGO2, TARP, TNK2, TSSK2, VPS50, VSNL1

Column: 41537_2024_439_MOESM2_ESM.xlsx-Supplementary_Data_File_S8-Unnamed_34
Genes (51): ADAMTS6, ADCY9, APLP1, ARMC2, CA10, CADM3, CBARP, CEACAM7, CPLX2, CX3CL1, DISP3, DKK3, DTYMK, ENHO, GALNTL6, GNAQ, GNG3, GNG8, GNGT1, HCN1, HTRA1, JAKMIP2, KDM4C, LAMC3, LRRC72, MAEA, MAP1B, MLLT6, MMP16, MRPL28, NDUFS6, NINL, NPAS3, NSG2, RAB3A, RARRES2, RREB1, RSRP1, S100B, SACK1G, SDCBP2, SDE2, SLC22A17, SLF1, STMN3, TBC1D22A, TMTC2, UCHL1, USP15, ZKSCAN8, ZNF610

Column: 41537_2024_439_MOESM2_ESM.xlsx-Supplementary_Data_File_S8-Unnamed_35
Genes (51): AGAP1, ANKRD31, ASB6, ATOSB, BEX1, CACNA1C, CCK, COBL, CSNK1A1L, CTNND2, DNM1, EEF1A2, ENC1, ENHO, EPHA2, EVA1B, FAM107A, FBXL7, GABRD, GID8, GLI3, GNG10, GNG4, GNGT2, GPR65, GPX1, GRIA1, HECA, HSD17B3, HSPA2, HTR1A, KIF5A, LRBA, MESP1, MMP3, NCS1, PDLIM3, PHLPP1, PIERCE1, PMP2, PRAM1, PRPF38B, PRR30, SELENOW, SLC1A2, SLC22A17, SMIM12, TLN2, UBE2U, YWHAH, ZFPM2

Column: 41537_2024_439_MOESM2_ESM.xlsx-Supplementary_Data_File_S8-Unnamed_36
Genes (47): ADAMTS12, ADAMTS19, ADCY1, APLP1, BASP1, BCAS1, BEX3, BMERB1, CACNA1D, CALM3, CAMK1D, CEP19, CGRRF1, CHGB, CTNNA2, DENND1A, DPYD, EEF1A2, ENDOG, EVA1B, FBXO30, GABRE, GALNT17, GNG11, GNG5, GSTA2, HEG1, HLA-B, HTRA1, IGF2BP3, LLGL2, MALSU1, MAML3, MAPK12, MTUS1, NUDT12, PDIA2, RRM2, SCG2, SEZ6L, SLC25A23, SNAP25, SYK, TAB2, TMEM59L, TUBB4A, YWHAH

Column: 41537_2024_439_MOESM2_ESM.xlsx-Supplementary_Data_File_S8-Unnamed_37
Genes (45): ADGRF5, ALDOA, ANK3, APOD, BEX3, CDH20, CEND1, CFAP73, CGN, COL23A1, COL5A2, CSN1S1, DIAPH2, DNM1, EDIL3, EFNA5, F2RL1, GNAQ, GNG13, GNG7, GPM6B, GSK3A, HIP1, HLA-DRB1, HSD17B3, ITPR1, IYD, LHFPL3, MBP, MKRN3, MMP28, MT3, NOCT, PCDH15, RASSF2, RBFOX2, SLC25A12, SNCG, STAG3, SYP, TAB1, TADA3, THY1, VIRMA, VWA8

Column: 41537_2024_439_MOESM2_ESM.xlsx-Supplementary_Data_File_S8-Unnamed_38
Genes (53): ADRB1, ATP1A3, ATP1B2, BASP1, CDH9, CHRM3, CHST11, COL4A5, DRAP1, EEF1A2, ENHO, FGFR2, FNBP1, GABRP, GDI1, GNA11, GNG8, GNGT1, HLA-A, HLA-DOA, HSD17B6, IDS, IL17A, ITPR2, KDM7A, LAMP5, MET, MLIP, MT-CO2, NEDD9, NR2F2, PACRG, PCNX2, PHYHIP, PID1, PLXNC1, PNPLA7, POT1, RASA1, RGS4, RPS24, SDK1, SIGLEC6, SLC16A9, SNAP25, SPR, TBC1D25, THSD7A, TUBB2B, UFL1, UTP25, ZNF883, ZNRF3

Column: 41537_2024_439_MOESM2_ESM.xlsx-Supplementary_Data_File_S8-Unnamed_39
Genes (47): ADRA1A, ALDOA, AMT, ANK3, ASAP3, ATP1B2, BMP2K, CARNS1, CDK16, CENPC, CHRNA3, CNTN5, CRYAB, CSMD1, CTXN1, DPP6, EEF2KMT, ENTPD3, FCHSD2, GADD45GIP1, GNG10, GNGT2, GPM6A, HBB, ITPR3, LRRK2, MOB1A, NCKAP5, NGRN, NKAIN3, PARD3B, PDE10A, PEBP1, PLPP6, PRKN, PRSS35, RIMS1, SELENOW, SNAP91, SOX15, SPATA21, SRSF11, STMN3, SUPT20H, TLE2, TSPAN7, ZNF354B

Column: 41537_2024_439_MOESM2_ESM.xlsx-Supplementary_Data_File_S8-Unnamed_40
Genes (48): AMZ1, ANAPC4, ATP6V1G2, BEX1, BRINP1, CAPN12, CHRNA4, CLMN, CSNK1A1L, CTNNA3, DEFB1, EEF1A2, EMP1, EPHA7, FGD6, FSD1, GABRQ, GAP43, GNG11, GPM6B, INTS13, ITPR1, JPH1, KLHL3, KLK6, LCAT, MAML2, NCAN, NDUFA9, NEUROD4, NXPH1, PDP1, PKD1, PLEKHB1, POLR2F, RIPPLY2, RMI2, RTN1, RUNDC3A, SARAF, SELENOW, SLC25A22, SLC25A37, SLC38A3, TAB3, TRPC1, TSPAN7, ZMAT4

Column: 41537_2024_439_MOESM2_ESM.xlsx-Supplementary_Data_File_S8-Unnamed_41
Genes (47): ALDOA, ANKRD28, ANO3, AZIN1, BCAS1, BEX3, CEND1, CHGA, CHRNA6, CUEDC2, DGKB, EPHA7, F8A1, FHL5, FREM2, GNAS, GNG13, IDH3G, KAT2B, KCNJ3, KCNQ3, KDELR2, KIF24, MAP3K6, MFAP3L, MSL2, MTG2, MYO10, NGRN, NNAT, NPBWR1, NT5C3A, PDE3A, RNF217, RUNDC3A, SARAF, SCGB3A2, SDK1, SELENOW, SOSTDC1, SPARCL1, SPIRE2, SRC, SRSF4, TAGLN3, TUBB2B, ZFP28

Column: 41537_2024_439_MOESM2_ESM.xlsx-Supplementary_Data_File_S8-Unnamed_42
Genes (57): ALDOC, ARHGAP39, ATP1B2, ATP6V1C1, CALN1, CASK, CCK, CEND1, CHRNA7, CNP, CRYAB, EEF1AKMT2, ELP4, EXOSC4, FAT1, FRMD4A, GDI1, GLIS3, GNAQ, GNGT1, GRIA1, GRP, H2BC11, HHATL, INPP4B, LMNTD1, MTRES1, MYO1D, NANOS1, NCS1, NEFL, NHS, NSF, OARD1, PDE6A, PHYHIP, PLCL1, POLR2M, RAB36, RAPGEF5, RASGRP2, RHOBTB1, RLBP1, RMDN1, SELENOS, SEMA5A, SESN3, SLC39A13, SMPDL3A, SNCG, SOD3, STK25, STMN3, STXBP5, TF, TOX2, TRIM21

Column: 41537_2024_439_MOESM2_ESM.xlsx-Supplementary_Data_File_S8-Unnamed_43
Genes (51): ACOT11, AGO2, ALG9, ANGPTL2, ANKS1B, APLP1, APOM, ARF1, BCL7C, BET1, BEX3, BORCS8, CA11, CHRNB2, COL7A1, COPE, CPLANE2, ELP6, EPHB3, GNB3, GNGT2, GRIA2, KCNA3, LANCL2, LRRC72, LY6H, MBNL1, MOV10, MSX2, NPFF, NPTX1, OTULIN, PLD5, PXK, RFX3, RNF150, SARAF, SERPINE2, SIRAL1, SLC22A17, SNAP25, STMN2, STMN3, TENM4, TMEM59L, TMEM74, TNK2, TRAPPC12, TRMT10B, TSPAN9, WDCP

Column: 41537_2024_439_MOESM2_ESM.xlsx-Supplementary_Data_File_S8-Unnamed_44
Genes (51): ANGPTL2, ARHGAP24, ATM, BORCS5, CACNA1B, CDYL, CHN1, CHRNB4, CLASRP, CLIP3, DNM1, EIPR1, GAS2L3, GDI1, GNG2, GRIA3, GSKIP, HNRNPDL, JADE2, LRRC75B, MAD1L1, MBP, MLLT3, MRPS34, MSL1, MSRA, MUC3A, MYO15B, NAPRT, NGRN, PRMT8, PTGDS, PXDC1, RASA3, SCD5, SELENOP, SFRP1, SH3GL2, SLC1A3, SLC25A23, SNX13, SOSTDC1, TANGO6, TDP2, THSD7A, TMSB10, TRIB1, TRPM6, TSPAN7, ZEB1, ZXDB

Column: 41537_2024_439_MOESM2_ESM.xlsx-Supplementary_Data_File_S8-Unnamed_45
Genes (49): ADAMTS17, ADCY1, ALDH1A1, AP5Z1, APLP1, BORCS8-MEF2B, CAAP1, CACNA1B, CACNA1C, CHRNA7, CLU, CPLX2, CREG2, CSMD1, ELOB, FARSA, GNAS, GPANK1, GRIA4, GRM3, HLA-A, JCAD, KCNMA1, KIF6, LAT, LRRK2, MAD2L1, MAN2A1, METTL17, MSL3, NCDN, NDC1, NOSIP, NSMF, NUP58, OR2K2, OSBPL3, PEBP4, SARAF, SCN1B, SLC1A2, SLC1A3, SLC22A17, SLC39A7, STMN3, TMEM117, TMEM196, TUBB2A, ZIC1

Column: 41537_2024_439_MOESM2_ESM.xlsx-Supplementary_Data_File_S8-Unnamed_46
Genes (46): ADCY2, ADGRA2, ALDOA, AMPH, BEX1, CACNA1C, CACNA1D, CAVIN4, CDH23, CDHR2, CDK11A, CLIC5, EEF1A2, EIF5A, GNAL, GRIK1, HDAC9, HLA-E, IDS, LRIF1, MACF1, MAL, MCPH1, MDH2, MYO5C, NOCT, NYNRIN, OR1J4, PDE1C, PDZD2, PLD1, PRELID2, PSD, RALYL, RPL35, SARAF, SLC30A10, SLC38A1, SLC5A8, SNCB, STMN2, STN1, TMEM59L, TMEM74B, TRAF1, TUBB8

Column: 41537_2024_439_MOESM2_ESM.xlsx-Supplementary_Data_File_S8-Unnamed_47
Genes (46): ABHD2, ACOT8, ADCY3, CACNA1D, CACNA1F, CAPN15, CCDC7, COL5A1, DIDO1, DKK3, FBXO2, GALNT17, GDI1, GNAQ, GPC5, GPM6A, GRIK2, KANSL2, KLHL31, LIMD2, LRRC74A, MAGI2, NPTX1, PCSK1N, PDE4B, PDE5A, PGK1, PKNOX2, PLEC, PPP5C, RAPGEF5, RARB, RGS14, SCN1B, SELENOW, SLC30A7, SMOC1, SOX18, STMN3, SUSD2, TGFB3, TRPS1, TUFM, TVP23A, UQCC1, VTN

Column: 41537_2024_439_MOESM2_ESM.xlsx-Supplementary_Data_File_S8-Unnamed_48
Genes (45): ADCY4, APOD, ATP6V1C1, BEX1, BMS1, C16orf95, CABLES1, CACNA1F, CACNA1S, CDK18, CEND1, CHN1, CHP2, CNP, CNTN5, CNTNAP2, ENHO, ENO2, FAIM2, FSTL5, GAL3ST4, GPM6A, GRIK3, GRIP1, HEXIM2, HSH2D, IPO5, ITGA8, LOXL4, NDC1, NUPR2, PDZRN4, PPP2R1A, RERGL, RPL27A, RSBN1L, SCN1A, SLC17A5, SLC24A2, SNTG1, SRGAP2C, SST, TAGLN2, TLE2, TNFRSF25

Column: 41537_2024_439_MOESM2_ESM.xlsx-Supplementary_Data_File_S8-Unnamed_49
Genes (52): ADAMTSL4, ADCY5, ARHGEF10L, ATP6V1G2, CACNA1B, CACNA1S, CCNB2, CDH23, CEP19, CHP1, CYP3A43, ENO2, EPHA3, ESRP1, FILIP1, GJA1, GRIK2, GRIK4, GRM4, HBB, HTRA1, IMMP2L, KAZN, KCND2, KHDC4, KLHL6, LLGL2, MINDY1, MTARC2, MYO16, MYO1D, NAT10, NGRN, NTM, NUB1, OLFML3, PHYHIP, PRKG1, RAB36, RGS1, SERINC4, SPC24, STMN3, SYDE1, TBCB, TLCD5, TMEM165, TMEM65, TRAP1, TSPAN19, TUBB2B, UFD1

Column: 41537_2024_439_MOESM2_ESM.xlsx-Supplementary_Data_File_S8-Unnamed_50
Genes (45): ADCY6, ADO, AGT, AIP, AQP4, CACNA1C, CAMK2G, COL22A1, CSMD1, CWF19L2, DHRS4, EGFR, EMC2, FAM161A, GRID1, GRIK5, HLA-A, HLA-C, HLA-E, IDS, IPO4, ITPR3, KCNN2, KCNQ1, NEFM, NSMF, NT5E, NTNG1, OBI1, ORC6, PIK3CG, PLAAT4, PLXNA4, PRKD1, PTGR1, RUNDC3A, SARAF, SLC1A3, SLC24A3, SLFN12, SOX6, STAB2, TRPM2, TTLL7, UBC

Column: 41537_2024_439_MOESM2_ESM.xlsx-Supplementary_Data_File_S8-Unnamed_51
Genes (43): ADCY7, ADGRA3, BRINP3, CACNA1D, CARMIL1, CHCHD2, COL21A1, CTNNA3, DDN, DEPTOR, DPF3, DPP6, ECSIT, EIF1B, ENHO, FUT9, GDI1, GRIN1, ITPR1, KCNK3, KCNQ2, KIF5B, LDLRAD4, LRRC4C, MRPS26, MTUS1, NCS1, NEK8, NPAS3, NSG2, PACSIN1, PDGFRL, PRUNE2, PTK2, RTF1, SLC13A5, SLC17A7, SLC1A2, SLCO5A1, SPOCK2, STMN3, UBE3C, USP22

Column: 41537_2024_439_MOESM2_ESM.xlsx-Supplementary_Data_File_S8-Unnamed_52
Genes (48): ABCA2, ACAD11, ADCY8, CAMKV, CARMIL3, CSGALNACT1, DGCR6L, DNAAF5, DOCK8, DOK2, DSE, DUSP14, E2F1, EEF1AKMT2, ERBB4, FOXN4, GAA, GET3, GJA1, GPHN, GPM6B, GRIN2A, IFT43, INTS13, ITPR1, ITPR2, KCNQ3, KTN1, MTURN, NECTIN3, PARVA, PSMD3, PTGDS, PVALB, RBFOX3, RGS11, RND2, RNF121, RTN1, RUNDC3A, SHANK2, SPARCL1, SRSF3, TAGLN3, TAOK3, TMEM65, TUBB4B, WWP1

Column: 41537_2024_439_MOESM2_ESM.xlsx-Supplementary_Data_File_S8-Unnamed_53
Genes (49): ADCY9, ANGPT1, ATP1A2, ATP6V1C1, B3GALNT2, CADM4, CFAP53, CLVS2, EEF1A2, ELOB, FRYL, GALNT15, GDI1, GOLT1B, GPALPP1, GRIN2B, HLA-B, HSD11B1, HSPA1L, ITPR2, ITPR3, KCNQ4, KIF1A, KRT17, LGALS9, MIF, MYG1, PALS1, PDZD4, PLEKHB1, PRC1, PTPRD, QPCTL, RAB36, RAP1GAP, RIMKLB, RORB, S100B, SCARB1, SELENOW, SLC1A3, SMIM12, THEM6, TRIM49, TSPAN11, TYRP1, UGDH, VPS13C, VPS26C

Column: 41537_2024_439_MOESM2_ESM.xlsx-Supplementary_Data_File_S8-Unnamed_54
Genes (46): ANAPC16, ATP1A2, ATP1B2, BABAM1, CA1, CAMK2N1, CHMP3, DOCK8, ERBB2, FBXO2, GABARAP, GCN1, GDPD2, GINS1, GPR65, GRIN2C, HERC1, HTRA1, IER5L, IGF2R, ITPR3, KCNA6, KCNMA1, KCNQ5, KIF1A, LINGO2, LURAP1L, LY6H, MAGI3, NHSL1, PCSK1N, PHACTR2, PHYHIP, PPFIA4, PZP, QDPR, RABAC1, RARG, RASAL1, SACK1G, SCG2, SYP, TAC3, TRPC1, VSNL1, ZDHHC21

Column: 41537_2024_439_MOESM2_ESM.xlsx-Supplementary_Data_File_S8-Unnamed_55
Genes (43): ABAT, ACAD11, AMACR, APOE, ATAD3A, ATP5MF, CCDC8, CD69, CRYAB, DDN, ELMO1, ELOB, FIBP, GASK1B, GRIN2D, HLA-B, HSD17B2, ITPR1, KCNJ3, MNAT1, OLIG1, PACRG, PDZD4, PLPPR1, POU6F2, PPP1R14A, PRUNE2, SCAF11, SHROOM3, SLC25A1, SLF2, SPRED1, SRSF12, STXBP1, SYN1, TMC1, TVP23C-CDRT4, UFD1, UPF2, VIP, VWF, ZNF57, ZSWIM9

Column: 41537_2024_439_MOESM2_ESM.xlsx-Supplementary_Data_File_S8-Unnamed_56
Genes (45): ADGRB1, AP1M1, ASTN2, ATP1B2, AXIN1, CAPN2, CNP, CPNE4, DECR2, DHFR2, DMBX1, DPP7, DXO, FBXO2, FEZ1, GRIN3A, GRM4, IL37, IRAK4, ITPR2, KCNJ5, MAPK8IP1, MIMS1, MSL3B, MTARC2, MTURN, NATD1, NGRN, OGFOD3, PDE1C, PHC1, PSMD8, PTCD1, PTN, RUNDC3A, SEC61B, SLC35E3, SLC38A3, STMN3, TAB2, TIPRL, TVP23C-CDRT4, VPS13A, VSNL1, YWHAH

Column: 41537_2024_439_MOESM2_ESM.xlsx-Supplementary_Data_File_S8-Unnamed_57
Genes (45): ADARB2, AGT, ATP1A3, BACC1, C1orf56, CABP5, CES5A, CLIP3, DNAAF5, DOCK2, DTNA, ENHO, FOXK2, GHITM, GPRC5B, GRIN3B, ITPR3, KCNJ6, KLF6, MOBP, MTUS2, NEK9, NNAT, OR13C9, PARD6G, PDZD4, PDZRN3, PLEKHH2, PPP2R2B, PRTFDC1, PSMG3, PTCD3, PTGR3, SAMD12, SARAF, SIN3B, SLC25A23, SLC38A2, SNCB, TAB1, TAF3, TANGO6, TUBB4A, UTP20, ZNF804B

Column: 41537_2024_439_MOESM2_ESM.xlsx-Supplementary_Data_File_S8-Unnamed_58
Genes (47): ADAM12, ANTXRL, AQP4, BICDL1, CALB2, CD248, CDK5, CEND1, CLCN2, CPLX2, CYP26A1, DTD1, ERBB4, ERBIN, ERMN, FN3K, GABRG3, GALNTL5, GRAMD2B, GRK3, GUCY1A1, KCNJ2, KCNJ9, LGALS9, LRRK1, MACROD2, MALRD1, MRPS24, NCDN, NKAP, OLFM1, PAQR6, PENK, PIP5K1B, PKM, RAB23, RGS14, RIPK1, RUNDC3A, SLC1A1, SLC25A21, SLC38A1, SPPL3, STIMATE, SVEP1, TSPAN7, UFL1

Column: 41537_2024_439_MOESM2_ESM.xlsx-Supplementary_Data_File_S8-Unnamed_59
Genes (52): ABCA5, ALDOA, ARHGEF1, ATP1B2, ATRNL1, BANF2, BEX3, BORCS8-MEF2B, CDCA7, CFAP46, CNIH2, CPLX1, CPLX2, DPF3, ELAPOR1, ENOX1, GALNT16, GAREM2, GDI1, GEMIN2, GPR161, HIP1, KCNJ3, KDM5C, NEURL1, NGRN, OLFM1, PAM16, PCDH15, PDGFRB, PHLDA3, PTPRN2, RAB3A, SASH1, SHC2, SLC1A2, SLC22A17, SLC38A5, SLC6A3, SLC6A4, SNW1, SUN5, SYNPR, TCF19, TENM2, TNFSF15, TSPAN2, TUBB2A, TUBB2B, UVSSA, WDR45, ZSWIM9

Column: 41537_2024_439_MOESM2_ESM.xlsx-Supplementary_Data_File_S8-Unnamed_60
Genes (44): ASTN2, ATP1A2, B4GALT5, BASP1, BICRAL, BRI3, CAMK2N1, CDIN1, CPLANE2, CRYAB, CTXN1, DDN, FAM241B, GPM6B, GRIA1, GRID2, HDAC7, HLA-C, HS6ST2, HTRA1, ITPR2, KCNJ4, MMGT1, OR52M1, PACSIN1, RASAL2, RBM25, RSL1D1, RUNX1, SCG2, SERINC4, SLAIN1, SLC1A3, SMIM11, SORCS3, TAGLN3, TMEM145, TMEM74B, TNFRSF25, UBL4A, WDFY2, WDR11, WDR45B, ZNF281

Column: 41537_2024_439_MOESM2_ESM.xlsx-Supplementary_Data_File_S8-Unnamed_61
Genes (52): AGT, ANAPC4, APLP1, AQP4, CALML3, CDC7, CDKL2, CHRM4, CNTNAP5, CREB5, CRH, CRYGD, DDOST, EFNA2, EFNA5, FAIM2, GJA1, GRIA2, HPCA, IREB2, KCNJ6, LAMA5, LAMTOR2, LGI4, LIMA1, MSR1, MYO9B, NDRG4, OLIG1, OR51V1, OSBP2, PAXBP1, PCDH9, PDE1B, PLP1, PTPRJ, PTTG2, PUS7, RAB36, RASAL2, SCO2, SDK1, SLC1A6, SLC39A14, SLF2, SPOCK2, STXBP1, TRAK2, TSPAN7, USP19, VIP, YJEFN3

Column: 41537_2024_439_MOESM2_ESM.xlsx-Supplementary_Data_File_S8-Unnamed_62
Genes (48): APRT, ATP5F1B, BASP1, C2CD5, CACNB2, CACNG3, CHRM1, COL6A1, CSMD2, DDX39B, DHX8, ELOB, EME1, ENO3, FAIM2, FAM181B, FRMD5, GALNTL6, GPR161, GRIA3, HTRA1, ITGBL1, KCNJ12, KLF12, LZTS2, MAML2, MBNL2, MIMS1, MMEL1, MOG, NAT2, NGRN, NMU, NNAT, PARD3, PLCE1, PLCL1, PPFIA4, PTPRJ, RFPL3, SAXO4, SLC14A2, SLC1A7, SYP, TWF2, UGT8, YJEFN3, ZBTB21

Column: 41537_2024_439_MOESM2_ESM.xlsx-Supplementary_Data_File_S8-Unnamed_63
Genes (43): ATP1A3, CFAP20, CRTAC1, CSGALNACT1, CUX1, DDX10, DIAPH3, ELOB, EPB41L4B, FGF1, GAB1, GPHN, GPM6A, GRIA4, ITGB1, KCNJ14, LDAH, MTLN, MYO1B, MYOG, NCDN, NDUFS2, NHP2, NOCT, NOP14, NRG1, PDE3A, PLP1, RGS12, RIIAD1, RPL18, RTN1, SCD5, SELENOW, SLC22A17, SLC38A10, SLC39A3, TNRC6A, TUBB2B, WRAP73, XXYLT1, YJEFN3, ZNF610

Column: 41537_2024_439_MOESM2_ESM.xlsx-Supplementary_Data_File_S8-Unnamed_64
Genes (48): ADAMTS15, ADAMTS8, ADCY6, AGT, APEH, ATP1B2, BMAL1, CA2, CARD18, CIAO2B, CNTN5, CPE, CXCL14, EEF1A2, EFHD1, ENTREP2, FEZ1, FLNB, FYN, GABRA6, GRIN2A, HBB, HNRNPF, IFNA16, KIF1A, MAP7, MTURN, NR1I3, NUDT7, PADI2, PDZD4, POMT2, PRKCB, PXDC1, SLCO5A1, SPAG5, SPP1, SRCAP, STMN3, SYP, SYT14, TAS2R16, TDRP, TFAP4, USP14, WDCP, ZBTB8A, ZNRF1

Column: 41537_2024_439_MOESM2_ESM.xlsx-Supplementary_Data_File_S8-Unnamed_65
Genes (46): ADORA2B, AIF1L, ATE1, ATP6V1G2, CAPRIN2, CFLAR, CNR1, CNTN2, CTNNBL1, EML1, ENC1, FGFR1, GNB3, GPRC5B, GRIN2B, GSS, JAM3, KCNIP1, KCNK3, KCNMA1, KIF1A, KLRB1, MAG, MON1B, MTERF4, MYO1B, NECTIN3, NELL1, NGRN, NR1I3, PAQR6, PRKCG, PRSS36, PYCR3, RFLNB, S100B, SOX5, SSR4, STRIP1, SYP, SYT10, TIGAR, TNIP3, TTC27, YWHAH, ZFPM2

Column: 41537_2024_439_MOESM2_ESM.xlsx-Supplementary_Data_File_S8-Unnamed_66
Genes (51): ALYREF, ARHGAP39, ARL5A, ARMC8, ATF7, BEX2, BRINP3, BZW2, CAMK4, CAPZB, CFAP73, COL2A1, COL5A3, DRD5, DXO, EML3, FBXO2, GJA1, GLDC, GNB3, GNG2, GPM6B, IDS, ITGB5, KDM5A, LIPF, MTERF4, NUP50, PAIP2B, PIK3CD, PRDM13, PSEN1, RAB38, RAB3A, RAP1GAP2, RGS14, SALL1, SH3GL2, SLC12A5, SLC18B1, SLC1A2, SLC22A17, SNRPD2, SOAT2, SPATA21, STIMATE, STUM, TMEM59L, TUBB4A, ZHX3, ZMAT2

Column: 41537_2024_439_MOESM2_ESM.xlsx-Supplementary_Data_File_S8-Unnamed_67
Genes (50): ACAA1, ADCY1, AGO2, ARHGAP4, ARPP21, ASIC4, C8orf34, CACNA1A, CFAP73, CHUK, CMTM5, CREB1, CYB5B, DNMBP, DPY19L2, ENO2, FANCF, FLOT2, GLS, GNG2, HLA-B, IGF2BP1, IL1RAPL1, KIF1A, KIF5C, LAMC1, LIFR, LRRK2, METTL8, MYL6, NDRG4, NRP1, OPCML, OR8S1, PAQR3, RASD2, SAMD11, SARAF, SDF4, SLC35F5, SLFN14, SNCB, SNTG1, SORBS3, SPARCL1, STMN2, TYRP1, UFM1, YWHAH, ZNF709

Column: 41537_2024_439_MOESM2_ESM.xlsx-Supplementary_Data_File_S8-Unnamed_68
Genes (49): ADCY2, BEX3, CCDC85B, CCK, CENPC, CHRNB1, CREB1, CTDSP2, DCC, DPH3, EEA1, ELOB, ELP5, ENTREP1, ERO1A, ETNPPL, FAM168B, FAM184A, FGF1, GLUL, GNB3, GPRC5B, KIF26A, KRAS, MCUR1, NRAP, PLD2, PSMD9, RAB3A, RAN, RGS11, RMDN1, RND2, RSPH14, RUNDC3A, SLC15A2, SLC16A7, SLC1A3, SLC22A6, SPATA19, STMN3, SUPT20H, SYT1, TDP2, TRPC3, TSPAN17, TUBA1B, VCPKMT, ZEB2

Column: 41537_2024_439_MOESM2_ESM.xlsx-Supplementary_Data_File_S8-Unnamed_69
Genes (46): ACKR1, ADCY3, APLP1, C1orf56, CFAP95, CHGA, CTDP1, ENO2, GABBR1, GNG2, GSKIP, HIVEP3, IKBKB, IRAG1, LIMD1, LIPE, LRR1, LSAMP, MRPL53, NKX6-2, NRAS, PCNX1, PCOLCE2, PDE1B, PMP2, PSD, RAB3B, ROBO2, SLC6A1, SP1, SPAG16, SPART, STMN3, TAFA2, TAGLN3, TBC1D30, TCF12, TEX26, TIGAR, TM9SF2, TNFSF12, TUBB2B, TUBB4B, TVP23C-CDRT4, UCHL1, UNK

Column: 41537_2024_439_MOESM2_ESM.xlsx-Supplementary_Data_File_S8-Unnamed_70
Genes (44): ADCY4, AGO1, ANKS1B, ARGLU1, ASXL1, CAMK2N1, CEND1, CHST1, CSNK1A1L, DDX3Y, DLX1, EEF1AKMT2, GABBR1, GNB3, HEMK1, HTRA1, KRAS, KRT36, LPAR1, LY6H, MBP, NFKB1, OR5B2, PDZD4, PLA2G5, PLEKHB1, PMP2, PPFIA2, PRKACB, RAPGEF3, RBP4, SIK3, SLC15A2, SPAG11A, SPARCL1, TGM6, TMEM25, TUBG1, TYK2, UQCC1, VSNL1, YIF1A, ZFAND5, ZNF624

Column: 41537_2024_439_MOESM2_ESM.xlsx-Supplementary_Data_File_S8-Unnamed_71
Genes (49): ACTR5, ADCY5, ALDH1A1, ALDH2, ALOX12B, ANLN, ANP32E, ARL4C, ARL4D, CD248, CEP19, CMC4, CNTNAP4, COL6A1, COX8A, CWF19L2, DPPA4, ENTREP3, GAS2L3, GJA1, GNG2, H3C15, HTR2A, KIF1A, NRAS, OXGR1, PDGFB, PHB1, PLP1, PLSCR2, PRKAR1B, PRKG1, RBCK1, RGS6, RPL22L1, RPL34, RUFY4, SEMA3F, SLC22A17, SLC22A31, SLC6A12, SUSD6, SYN1, TAC1, TIGAR, TSPAN2, TUBB4A, TVP23A, UNC5B

Column: 41537_2024_439_MOESM2_ESM.xlsx-Supplementary_Data_File_S8-Unnamed_72
Genes (50): ADCY1, ADCY5, ADCY6, AFAP1, ALOX15B, AMPD3, AP5S1, APOH, ARHGDIG, ARHGEF26, ASS1, BEX3, CACNB2, CCND1, CEACAM1, CLIP3, COPZ2, CRYL1, DDRGK1, ELOB, FKBP14, FSAF1, GINS4, GNAS, GPM6B, GPRC5B, LAMB1, MAGEA3, MAP4K4, MLC1, MMP14, NATD1, NCKAP5, NGRN, NRGN, NSMF, PACSIN1, PCP4, PIK3CD, POLR1F, RAB36, SCD5, SCRN1, SEMA3C, SLC7A8, SRSF6, TLCD5, TLE1, TTBK2, TXN2

Column: 41537_2024_439_MOESM2_ESM.xlsx-Supplementary_Data_File_S8-Unnamed_73
Genes (46): ADCY2, ADCY5, ADCY7, ARHGAP42, C7, CCDC198, CDK11A, CHRNA5, CNTN2, CRIPT, DKK3, DNAAF2, EHF, ESR1, FBXO2, FBXO33, GABRB1, GPRIN2, HAPLN2, HBB, HLA-A, HLA-B, HSPA6, KCNIP2, MCCC1, NAA10, NDRG4, NEFM, NSF, PLPP6, PTPN2, RCN1, SAMSN1, SCAPER, SELENOW, SEMA4D, SLC18A1, SLC24A3, SMIM12, SUSD6, TAGLN3, TBX5, THSD4, TRIM2, TTC28, UBE2L3

Column: 41537_2024_439_MOESM2_ESM.xlsx-Supplementary_Data_File_S8-Unnamed_74
Genes (47): ACTG2, ADCY3, ADCY8, APC, ASPSCR1, BCAN, CADM4, CALR3, CCBE1, CDC25B, CLIP3, CPLX1, DKK3, EDIL3, ENHO, FMNL1, FOXP2, GON7, GPR65, GSK3A, HIPK2, HNRNPA1L2, KCNT2, KNTC1, KRT31, LONRF2, LYL1, MSANTD2, MT4, OGFOD3, PACSIN3, PAK1IP1, PHC1, PLCH2, PPP2R3A, SARAF, SLC18A1, SLCO2B1, SMC2, STIMATE, STOX2, TF, TUBA1B, YTHDF2, ZBTB18, ZIC1, ZNF518B

Column: 41537_2024_439_MOESM2_ESM.xlsx-Supplementary_Data_File_S8-Unnamed_75
Genes (46): ADCY4, ADCY9, ARAF, BMPR1A, CAMK2N1, CCDC59, CEBPD, CHN1, CMC2, COL8A1, CREB5, DAPL1, DIRAS2, DOK6, ETV6, FA2H, FAM107A, FKBP5, FMNL2, GIPC1, H2AC15, H2BC12, HSD17B1, HSPA1L, IGSF21, KIF1A, NEFL, NSG2, OXT, PTN, RERGL, RESF1, RSBN1, SGCD, SLC25A23, SLC38A3, SNCB, STAT5B, SURF6, THSD7A, TMEM132D, TMEM179, TSPAN12, UQCC3, VKORC1, VRK1

Column: 41537_2024_439_MOESM2_ESM.xlsx-Supplementary_Data_File_S8-Unnamed_76
Genes (51): ADAM2, ADCY5, ALDOC, AQP4, BICRA, CCDC167, CCDC85C, CREB3, CRISPLD2, CUBN, DAB2, DDN, DLG4, E2F7, ELN, ERBB4, ESRRG, FMN1, GJA1, GNG3, GPC5, GPR63, INPP5J, KDR, KIF5C, KRTDAP, LY75, MALSU1, MTURN, MYLK2, NDUFAF5, NDUFS7, NEO1, NFE2L3, NRGN, NSG2, OLIG1, PDE3A, PIP5K1B, PLEC, PSD, PTGIS, PTGS2, RPF2, RTN4R, SLC1A3, SLC38A2, SLCO3A1, TDRD5, TGFB3, TULP3

Column: 41537_2024_439_MOESM2_ESM.xlsx-Supplementary_Data_File_S8-Unnamed_77
Genes (46): ADCY6, AGAP2, AGT, AJUBA, AMACR, APLP1, APOC1, ATF6B, ATP1A3, C16orf82, C22orf23, CLEC19A, CPLX1, DCN, ELOB, GLI1, GPR158, IGF1, IGF2BP3, IL33, KCNK9, KIF5C, LOX, MIS12, MPC2, MRPL41, MSRB3, NME3, NNAT, OLIG1, PAQR6, PCARE, PHLDB3, PKM, PLA2G4A, PLTP, RMI2, SLC17A6, SLC25A23, SLC38A1, SLC39A6, SP140L, SPOCK3, STXBP6, TMSB10, TRAF3IP2

Column: 41537_2024_439_MOESM2_ESM.xlsx-Supplementary_Data_File_S8-Unnamed_78
Genes (47): ADCY7, ANO4, APLP1, ATP6V1G2, CDK1, CHAC1, CTNNA3, CYP2D6, ECSCR, EEF1AKMT2, EFNA3, EMILIN3, ETNPPL, FAH, FAIM2, FAM161A, FMNL2, FSCN3, FXYD7, GAD1, GINS3, GNG3, HSD17B7, IGF2, IL17RD, KCNJ16, LZTS3, MAP3K12, NDRG4, NLRP1, NTN4, ODR4, OPHN1, PDZD4, PKDCC, PLEKHG4, PRKD1, SERAC1, SLC25A12, SLC38A3, SLC38A5, SOD3, SYT4, TYMS, UCHL1, USF2, ZNF423

Column: 41537_2024_439_MOESM2_ESM.xlsx-Supplementary_Data_File_S8-Unnamed_79
Genes (51): ACOX2, ADARB2, ADCY8, BAALC, BASP1, BCAS1, BEX2, BIN1, BLOC1S1, BLOC1S6, BOLA1, CRHBP, CYP2C8, DHX40, EFHD1, FAM174B, FZD7, GSKIP, ITIH2, KRT19, LCOR, LDB3, MBP, MEAK7, MOSMO, MYLK3, NCDN, OLFML2B, OR52B4, OR7D2, PCK1, PPP2R3A, PRKAR1B, RASD2, RASGRP2, RIF1, SCD5, SFXN3, SLC32A1, SLC38A2, SPATC1L, SPOCK1, THNSL1, TMSB4X, TUBB2A, UNC5C, UQCC5, USP22, WDR38, WSCD2, ZBTB20

Column: 41537_2024_439_MOESM2_ESM.xlsx-Supplementary_Data_File_S8-Unnamed_80
Genes (47): ADCY9, AMACR, ARMC6, ATP1A2, AXDND1, BAALC, BANP, BRICD5, CABP1, CACNA1A, CALR3, CCK, CHN1, CYP19A1, CYP2C9, ERAL1, GALNTL6, GPRC5A, HLA-A, HLA-C, HLA-DRB1, LSR, LVRN, LY6H, MMP28, MND1, MRPL23, NOCT, OLFM1, PAX6, PCP4L1, PDE6D, PTPN3, SLC38A1, SORBS1, SPP1, STK17B, STX3, TCF7, TEAD4, TLK2, TMEM204, TRAK2, TRAPPC13, TUBB4A, TUBB4B, ZBTB41

Column: 41537_2024_439_MOESM2_ESM.xlsx-Supplementary_Data_File_S8-Unnamed_81
Genes (47): ADPRM, ALAS2, BCAS1, BRME1, CALY, CAV1, CCDC85B, CLDN11, COL5A3, CPLX1, CRAT, CREB5, CXCL14, CYP2C18, DEPTOR, DLGAP1, EGR1, FBXO2, FEZ1, FIBCD1, FOXK2, GAP43, GGT5, GPRC5B, KCTD14, LHX9, MAP1LC3C, MIPEP, MUC19, MYO18A, NEFL, NEUROD1, NGLY1, PDGFC, PDS5A, POLR2L, S100B, SF3B6, SH3D19, SLC17A7, SLFNL1, SLITRK6, SMAD3, STX1B, TGFBRAP1, TRAPPC12, TSPAN1

Column: 41537_2024_439_MOESM2_ESM.xlsx-Supplementary_Data_File_S8-Unnamed_82
Genes (46): ABCA8, ABCC3, ARPP19, ATG13, CACNG3, CASP12, CAV2, CEND1, CHN1, CLTCL1, CMTM6, CREB3, CROT, CRYAB, CYP27C1, CYP2C19, DHX30, DLG2, FXYD7, GAP43, IL15RA, KMT2C, LALBA, LPAR1, LRRC75B, MEST, NBEA, NRN1, NXPE3, OLIG1, PCDH9, PPP1R1B, PSD, RAPGEF4, RASIP1, RASL10B, RPS6KA1, RTKN2, SERF2, SETBP1, SHANK2, SLC12A5, STMN4, TLCD5, TUBB4A, YAE1

Column: 41537_2024_439_MOESM2_ESM.xlsx-Supplementary_Data_File_S8-Unnamed_83
Genes (50): ADGRA2, ARAP2, ATP6V1G2, C2orf72, CELF2, CLIP3, CMIP, CMTM6, CPLX2, DCTD, DKK3, EDN1, ERBB4, FAIM2, GAREM1, GPC6, GPLD1, HAO1, HOMER1, KCNH2, KCTD2, KIF1A, KMT2B, MAP1LC3A, MAPK4, ME3, MOV10, NDRG4, NDUFV2, NELFA, NTS, NXPE3, PDE9A, PRKCB, PTN, PTPRJ, RASSF2, RGS12, RSPH9, SLC25A23, SLC5A7, SLC6A15, SMAD9, TAGLN3, TEX22, TF, UBE2M, YWHAH, ZFP28, ZIC2

Column: 41537_2024_439_MOESM2_ESM.xlsx-Supplementary_Data_File_S8-Unnamed_84
Genes (44): ABCA2, APOC1, AQP4, ATP6V1G2, BAZ1A, BIN1, BTN2A1, C12orf42, CAMK2N1, CCNE1, COL9A1, DLGAP1, EEF1AKMT2, HAO2, HLA-A, HOMER1, HTR3B, IGFBP3, KCNIP2, KCNT2, KIAA0930, LPCAT4, MIB1, MUC3A, NLRP1, NNAT, NRL, OLFM1, PBRM1, PHYHIP, PLA2G4A, PRKCG, PTGIS, RAB3A, SCG5, SH3GL3, SLC18A3, SMIM11, SORBS2, TMEM145, TUBB2B, USP9Y, WIF1, ZNF521

Column: 41537_2024_439_MOESM2_ESM.xlsx-Supplementary_Data_File_S8-Unnamed_85
Genes (47): ADORA2A, ALCAM, ANGEL1, ASGR1, CABYR, CKMT1B, CYB5A, DDN, DKK3, DUS4L, DUSP1, ENC1, ENHO, FKBP4, FOXA1, GAD1, GNL2, GPATCH2L, GTF2IRD1, HELZ2, HFE, HLA-DPA1, KIF5C, LAMB2, LIMS2, MLC1, MPDZ, NAPEPLD, NEDD4L, NT5E, PRKCB, RAP1GAP, RPP25, RYR1, SETBP1, SHTN1, SIK3, SLC22A17, SLC27A2, SLC9C1, SYN1, THNSL1, TIAM1, TVP23A, WTIP, YWHAH, ZNF667

Column: 41537_2024_439_MOESM2_ESM.xlsx-Supplementary_Data_File_S8-Unnamed_86
Genes (44): CLOCK, CRHR1, CYTH2, DAPK2, DNAAF1, DSEL, ETNPPL, FBXO31, FXR2, GABBR1, GPM6A, GSTM2, HIVEP2, KMT2C, MINDY1, MRPL16, MT-CO1, MYRF, NEFL, NR1I2, NYNRIN, PAOX, PCMTD1, PEPD, PPME1, PRKCG, PTPN5, RNF214, RUNDC3A, SAMD11, SETX, SGK1, SHTN1, SIGLEC11, SNRPN, SRCIN1, TAGLN2, THY1, TSHZ2, TTN, UBE2NL, WDCP, XXYLT1, ZIC2

Column: 41537_2024_439_MOESM2_ESM.xlsx-Supplementary_Data_File_S8-Unnamed_87
Genes (50): AIF1L, ARHGAP31, BAG1, BMAL1, BST1, CACNA1C, CALY, CHRM3, CNR1, CRB2, DDX3Y, DUSP9, DXO, DZIP1L, ESPL1, GAP43, GPM6A, IDS, KCNJ8, MAPK8IP1, MET, MLYCD, MRPS24, NGRN, NUP58, PACSIN2, PARD6G, PCNX2, PIK3CG, PLA2G4B, PPFIA3, PSD, PTN, RCN3, RORB, SCAF11, SDR42E1, SEMA6D, SIMC1, SLFN11, SNX25, TEPSIN, TEX19, TMEFF2, TMEM59L, TSHZ2, TUBB2A, USP9Y, WDCP, WDR86

Column: 41537_2024_439_MOESM2_ESM.xlsx-Supplementary_Data_File_S8-Unnamed_88
Genes (45): ABCA8, BCAT1, CCK, CD163L1, CDC42SE1, CDH9, CMC4, COX17, CPLX1, CYP2W1, DAPK2, DNER, EEF2KMT, ETV5, FAIM2, FBXW10B, FEZ1, FXYD7, GLS, GPRC5B, H4C16, IFI16, IL1RAPL2, KCNQ2, KDM7A, KIF5C, LZTS3, MAP2K1, MRC2, NAT10, NDRG4, NUDT19, PIK3R5, PLEKHH1, POLR3A, RAPGEF4, RBM33, SLC35D4, SNX25, SOX15, SPOCK2, USP2, ZNF534, ZNF536, ZXDB

Column: 41537_2024_439_MOESM2_ESM.xlsx-Supplementary_Data_File_S8-Unnamed_89
Genes (42): ANGPT4, BIN1, CALML3, CAVIN1, CEND1, CHMP4A, DCC, ELAVL3, FABP3, GLUL, GRIN1, IRAK3, IRX2, JAM3, MAP2K1, MAP3K14, MAPK1, MPV17, MXD1, MYO5B, NARF, NCDN, NEFM, PAK5, PALM, PLAUR, RPS6KA6, RTF1, RUNDC3A, SEMA3B, SERPINI1, SLC14A2, STARD3NL, SYNPO2, TAF5L, TAFA2, TFF3, TUBB4A, VPS26C, XXYLT1, ZMAT4, ZNF609

Column: 41537_2024_439_MOESM2_ESM.xlsx-Supplementary_Data_File_S8-Unnamed_90
Genes (43): ACOT4, ALCAM, ATP1B2, CCDC85B, CNTN4, DECR1, DLL4, ELAVL3, FAIM2, GJB1, GPR37, HASPIN, HLA-A, IL16, JAG1, LYN, MACROD2, MAPK1, MESD, MRPL27, MUC15, MYO1D, NANOG, NFATC4, PAPSS2, PIF1, PPP6R2, PTN, RRBP1, SCAMP5, SLC1A2, SLC22A10, SLC5A2, SLC6A4, SMIM11, SPART, SPATC1L, SYNPR, TAGLN3, THOP1, THSD4, TUBB2B, ZNF532

Column: 41537_2024_439_MOESM2_ESM.xlsx-Supplementary_Data_File_S8-Unnamed_91
Genes (49): AFF3, AJM1, ATP6V1C1, C22orf23, C5orf47, CDH4, CDH7, CFAP68, CLIC6, COL21A1, CTXN1, DAG1, DLG1, DLG4, EDN2, FAM32A, GAS7, GNG12, GPM6B, GPR161, HOXC11, IFNAR1, IRS1, KCNA5, KCNK3, KRAS, LRRC75B, MAPK1, MAPK8IP1, MRPL20, NTN4, PCP4L1, PLD3, PLEKHB1, PLEKHG7, PMP2, RND2, RPGRIP1L, RTN1, SCAMP5, SLC13A5, SLC6A3, SRSF3, TAGLN3, TLE3, TNK1, TRPV4, UHRF1, VASH2

Column: 41537_2024_439_MOESM2_ESM.xlsx-Supplementary_Data_File_S8-Unnamed_92
Genes (45): ADAMTS4, AGT, C8orf82, CARNS1, CEND1, CLK4, CNP, DNMT3B, DUSP16, EEA1, EEF2KMT, EYA1, FAIM2, GLIS1, GPM6A, GPM6B, GRIN2A, HDAC8, HSDL2, HTRA1, KRAS, LMTK1, MPDZ, NEDD8, NLGN3, NR1I3, NWD1, PANK4, PCDHAC1, PDZD4, PIGZ, PLPP6, RAPGEF3, RNF103, RPL37, SLC1A1, SLC22A15, STRIP1, STX1B, SUGP1, SULF1, SYNPR, TMPRSS3, XXYLT1, ZNF512B

Column: 41537_2024_439_MOESM2_ESM.xlsx-Supplementary_Data_File_S8-Unnamed_93
Genes (46): ALDH7A1, ANO4, AP1G2, ATP5IF1, ATXN2, C1orf162, CCNE1, CDKN1C, CEND1, CHN1, CLDN10, CNTD1, CORO6, CREB5, DKK3, DNMT3B, EGLN3, FBXO2, GAB4, HLA-B, ING5, INTS13, KCNIP2, KIF5A, KLF15, MTURN, NAIP, NR2F2, NRIP1, POU6F2, PPIP5K1, PRSS12, PSD, RORB, RUNDC3A, SEC23B, SHISA9, SLC1A2, SLC1A3, SOSTDC1, SPICE1, SRSF2, TKTL1, TMEM183A, TNFAIP3, VCPKMT

Column: 41537_2024_439_MOESM2_ESM.xlsx-Supplementary_Data_File_S8-Unnamed_94
Genes (49): AMOT, ARAF, ATF6B, ATOSA, BCAT1, BPIFB2, C1orf226, CACNB4, CARTPT, CEP19, CNTNAP4, CPLX2, DEPDC5, FBXL7, FKBP7, GABBR1, GARIN2, KCNQ1, KIF1A, LPCAT1, LRRN4, MAP1A, MEAK7, MFF, MLC1, MOV10, MPDZ, MRPS5, NAPB, NAPRT, NDP, OR1J2, PHYHIP, PPP1R1B, RNF10, RRP15, RSPO3, SCD5, SLC1A3, SLC5A7, SRGN, SYP, TCIM, TENT4B, TOM1L1, TXNL4A, UCHL1, USP25, ZFP28

Column: 41537_2024_439_MOESM2_ESM.xlsx-Supplementary_Data_File_S8-Unnamed_95
Genes (42): ADRA1A, APOE, BEX3, CAPZA2, CCK, CD44, CDCA7L, CYBRD1, DSCAM, ECHS1, ELP6, ENO2, ESS2, F11R, GALC, GGA2, GNG12, GRIN2C, H6PD, HHATL, HIBCH, MMP15, MT-CO2, PAQR8, PCP4, PKM, PPP1R1B, QPCTL, RAPGEF4, SCAMP5, SCD5, SLC16A1, SLC18A3, SLC1A6, SLC22A31, SLC9A8, SOWAHA, SRC, STMN2, TCEAL2, ZNF681, ZNF883

Column: 41537_2024_439_MOESM2_ESM.xlsx-Supplementary_Data_File_S8-Unnamed_96
Genes (42): ADRM1, AGT, ARHGAP40, ASRGL1, BAALC, C16orf89, CAMK2N1, CHGA, CYCS, DNM1, DOK1, ELN, FAM174B, GRM3, HLA-E, IL18BP, KCNAB3, MEAK7, MLC1, MPDZ, NDUFS3, OXNAD1, PCDH10, PCDHB15, PDIA2, PDP2, PDZD4, PEG10, PIK3CA, SCG5, SEL1L, SEMA3G, SFXN1, SLC1A7, SNCG, SPECC1L, SRSF10, SYN1, SYT1, TMSB10, TUBB2A, XXYLT1

Column: 41537_2024_439_MOESM2_ESM.xlsx-Supplementary_Data_File_S8-Unnamed_97
Genes (45): AFF3, ASS1, ATP1A3, C3orf18, CCDC85B, CDCA5, DDN, DKK3, DLC1, E2F2, EDN2, ENTPD3, EPHX2, FBLN2, FXYD7, GNAI2, KCNH2, KIF9, KSR1, LIPI, MAPK3, MRPL24, NCDN, NSMF, NT5C1A, NUP58, OR2B11, PALM, PDGFB, PIK3CB, PPP3R1, PROX1, RNF125, SCD, SCG5, SHANK3, SLC18A2, SLC5A4, SYT11, TEX30, THY1, TONSL, XYLB, ZMYND11, ZXDB

Column: 41537_2024_439_MOESM2_ESM.xlsx-Supplementary_Data_File_S8-Unnamed_98
Genes (45): ABCA10, APP, BEX2, BMAL1, BRSK1, CAND2, CCDC27, DIRAS3, DLG4, EFCAB7, EPC1, FBXL16, GALNT8, GLRX, HS1BP3, JPH4, KDM6B, LIMA1, LOXHD1, MASTL, MRPS15, NGRN, PABPC3, PBLD, PDLIM7, PIK3CD, PLSCR5, PTBP3, PTN, RNF181, ROBO1, SH3RF3, SLC18A2, SNCG, SNX25, SORT1, STEEP1, STMN2, TDRP, TMEM151A, TMEM53, TONSL, TSPAN7, VIRMA, YWHAH

Column: 41537_2024_439_MOESM2_ESM.xlsx-Supplementary_Data_File_S8-Unnamed_99
Genes (43): A2ML1, ALKBH3, APOD, BUD23, CEP89, COXFA4, DDX20, DEPTOR, EGR2, FLT4, FOXK2, FUT8, FXYD7, GALNT18, GCNT2, GPM6A, HLA-DRA, HLA-E, INTS5, KIAA1958, KLF8, KMT5B, L1CAM, MXD1, MYH11, MYO1E, NDRG4, PAF1, PIK3R1, PKDCC, PSD, RAB3A, RBBP4, RXFP1, SCAMP5, SLC16A1, SLC22A17, SLC38A3, SPATA33, SULT4A1, TNFSF11, TPH2, YIPF4
